Paper: PMC8566004
Source: Rummagene, which extracts columns of genes from supplementary tables. Genes are given as human symbols even where the study used another organism, and not in the table's order.

Column: ijgm-14-7453.nxml--Key_TF
Caption: were identified, and an upstream kinase-downstream TF network was constructed (Figure 5B and Supplemental **Table 3**)  Top 20 List of the Identified Kinases and Kinase-Targeted Transcription Factors (TFs)MAPK1MAPK3GSK3BMAPK14CDK1CSNK2A1CDK2AKT1MAPK8CHUKIKBKBPRKDCMAP3K7ALKCDK7ABL1IKBKEMAP3K8SRCPRKCD
Genes (26): AR, ATF2, ATF4, CEBPB, CEBPD, CREB1, EGR1, ETS1, ETS2, ETV4, FOS, JUN, JUNB, JUND, NFKB1, PAX5, POU2F1, RELA, SP1, SPI1, STAT1, STAT2, STAT6, TP53, USF1, USF2

Column: ijgm-14-7453.nxml--Kinase
Genes (20): ABL1, AKT1, ALK, CDK1, CDK2, CDK7, CHUK, CSNK2A1, GSK3B, IKBKB, IKBKE, MAP3K7, MAP3K8, MAPK1, MAPK14, MAPK3, MAPK8, PRKCD, PRKDC, SRC
